Source: Rummagene, which extracts columns of genes from supplementary tables. Genes are given as human symbols even where the study used another organism, and not in the table's order.

Genes (775): PSMA6 RNF144A ZNF598 BCL6B RNF43 PSMG3 KLHL20 SOCS7 RFWD3 SIAH2 KCTD8 TRIM47 KBTBD7 FBXO32 ASB11 AMFR CBL KLHL4 LONRF3 KCNS1 TRIM56 PSMG2 PCGF2 UCHL1 FBXL2 ABTB1 ZBTB48 SHKBP1 UBA6 RCBTB2 UBE3B CISH ZBTB9 BIRC3 TRIM42 KLHL3 KLHL33 KLHL29 BACH2 ZBTB38 PSMD8 RNF168 USP53 ZBTB33 ZBTB37 CGRRF1 FBXO10 NOSIP FBXO28 FBXO33 FBXO31 KCTD13 COPS6 PSMA2 ASB18 RNF115 FBXL16 BARD1 UBE2G2 ASB15 OTUD5 UBR1 RNF34 KLHL10 TRIM34 RNF126 KLHL15 TRAF5 TRIM40 USP5 ZBTB45 PSMA7 OTUB2 USP25 PATZ1 TRIM24 FBXO44 UBOX5 ZFAND3 PDZRN3 KCTD5 RNF41 RNF103 FBXO30 SKP2 MEX3D RNF146 ANKFY1 USP36 SPSB1 PCGF6 TRIM31 FBXO2 TRIM33 BTBD3 RNF175 BRCA1 MARCHF9 KDM2A USP21 TRIM35 ZBTB46 USP49 FBXW4 PSMG4 ZBTB12 UHRF2 ASB9 USP9X RAPSN USP34 MARCHF5 TRIM26 UBR4 KCTD16 ASB3 TRAF3 PCGF3 OTUD1 FBXO41 KCTD10 FANCL PJA2 TOPORS RNF19B ZNRF1 PPIL2 KLHL34 USP29 RNF128 TRIM8 SHPRH ZBTB16 BTBD8 HERC1 USP39 TRIM32 UBE2V1 UBE4A TRIM7 FBXW2 RAG1 HECTD3 TRIM52 IVNS1ABP RBBP6 TRIM23 PDZRN4 RNF122 NSMCE1 ZBTB5 HECTD2 UBE2R2 PSME1 CBLB KCNRG USP26 RNF133 TRIM58 ECT2L RNF4 DTX3L RNF208 RNF214 MUL1 PSMB10 USP27X RAB40C UBE2B SMURF1 ITCH RNF123 TRIM17 UBE2A RNF150 ZBTB22 USP33 MDM2 CDC34 USP16 RNF39 UBE2I ZBTB8A UBE2J1 CCIN ABTB2 KCNB2 KLHL38 USP24 TRAIP BTBD2 PSMB8 HERC6 FBXO11 ASB16 PRKN FBXO17 SOCS6 KCTD14 TRAF6 TRIM67 ASB2 FBXO45 USP4 SPSB3 RNF32 TRIM68 UBE2QL1 PSMC1 USP51 KCNA2 MOCS3 RNF152 WSB1 MEX3B BTBD7 LNX1 UBE2M OTUD7B TRIM21 ANAPC11 RCHY1 MYLIP RHOBTB3 RNF112 UBE4B RLIM KCNC2 GTF2H2 FBXL3 KLHL30 PSMA8 CNOT4 PSME4 KLHL17 USP11 RNF169 KLHL9 PSMD2 RNF7 SPOP NFX1 ZBTB25 GAN USP30 TRIM55 ZBTB41 FBXO6 HIC2 MARCHF6 YOD1 KCTD9 RNF20 TRIM49 USP9Y GZF1 TRIM61 MYCBP2 RNF187 PSMB6 BMI1 UBE2W ENC1 MARCHF3 PSMB11 MNAT1 KLHL31 VPS18 RHOBTB2 SAE1 PSMB9 NFXL1 PSMF1 TRIM64 BIRC7 LRSAM1 TRIM46 PSMD5 RNF212 SH3RF2 USP10 RFPL4B PSMB5 MGRN1 CCNB1IP1 NHLRC1 PSMD13 MARCHF10 RNF148 KDM2B KRT8 PSMA5 DDB1 KCND2 LONRF1 KLHL11 STAMBP ECPAS MARCHF1 BACH1 COP1 ARIH2 FBXL12 USP6 PSMD6 ZFAND5 RNF114 UNK CUL9 TRIM36 TTC3 TRIM10 STUB1 PSMD12 PSME2 TRIM37 UBE2E3 BIRC2 FBXL13 UBE2J2 RNF220 PHF7 RAB40AL FBXL7 ZBTB43 KCTD17 USP54 PEX12 PSMB4 CHFR WSB2 NSD2 FBXO25 BTBD17 KCNA10 USP44 CBLC TRIM50 ATG10 MARCHF4 PJA1 UBE2V2 TRIM27 HUWE1 SPSB4 PSMA1 USP48 RNF113A ASB6 VHL UBE2E2 KLHL5 OTUD6B BTBD1 UNKL RNF38 PEX10 RNF5 UBE2D4 ATXN3L LZTR1 MARCHF11 COPS5 TRIM39 UBE2D3 ZBTB7A ZBTB17 NAE1 UBE2S KLHL21 FBXW7 FBXL14 KLHL25 KCTD1 FBXL6 TRIM72 KCNC1 WDSUB1 BTBD10 PSMB7 PSMA3 UBE2NL KCNG3 UBR5 ASB17 USP15 KLHL7 USP43 NEURL2 FBXO16 TRIM74 RNF44 BTBD6 MKRN2 KBTBD4 TRIM41 RNF170 DTX3 KCND3 ZBTB40 RNF149 SOCS2 KCNA7 ANKIB1 RNF185 TRIM65 RBCK1 ARK2C KLHL22 FBXL18 KLHL6 RAD18 DTX1 RC3H1 RNF139 TRAF4 RNF113B OBI1 DPF1 PSMC4 KBTBD12 ZBTB11 RNF40 MID2 FBXL5 FBXO34 USP14 FBXL20 UCHL5 TRIM11 ZNRF2 KEAP1 KLHL13 RAB40A KLHL8 RNF135 KLHL28 STAMBPL1 FBXO5 PSMA4 RNF19A TRIM9 HACE1 USP20 USP37 PSMD10 XIAP SOCS3 SMURF2 RNF2 KCTD20 ZBTB10 UBE3A HLTF BTBD9 PSMC6 OTUD3 MPND MKRN1 G2E3 RSPRY1 LNX2 KCTD12 UBA1 FBXL8 FBXO21 KLHL36 TRIM69 RNF26 RNF130 MSL2 UBE2F FBXO46 CBLL1 KLHL24 RNF11 WWP1 JOSD2 RNF31 RFFL RNF145 LGALS3BP PML PSMC3 KCNV1 FBXL4 KLHL12 VPS41 RC3H2 RNF121 CCNF ELOA RNF182 MDM4 UBE2H KCTD2 USP3 PSME3 BIRC6 MAP3K1 TRIM15 RNF166 RNF111 USP45 BRAP TRIM63 SIAH1 RFPL1 TRAF7 USP46 NEDD4L SYVN1 RNF6 ATG7 FBXO8 SF3B3 RNF25 PSMG1 TRIM38 ZBTB49 EIF3F UBE2L6 NACC2 OTUD7A FBXO7 KCND1 MEX3A UBE2N USP32 FBXW8 ASB10 MEX3C RNF8 TNFAIP1 TRIML1 WWP2 MARCHF7 PAN2 FBXO22 BTRC ZBTB6 KLHL14 ARMC5 UBE2Q1 UBR2 ATRX UBE2L3 CPSF1 DTX2 USP17L2 TRIM28 VCPIP1 FBXO15 TRIM6 MID1 ZNRF3 UBA7 RNF207 RNF141 ZBTB24 PRPF19 RNF216 PSMD1 PCGF1 USP8 RING1 TRIM45 RNF181 SOCS1 PRPF8 ZBTB39 ZSWIM2 KLHL18 UHRF1 TRIM60 HERC3 ZBTB1 PSMB2 ABTB3 HIC1 HECTD1 KCNS2 UBA5 PSMC3IP RNF17 RNF10 USP6NL FBXO36 OTUB1 RNF14 USP47 MYSM1 TRIM25 LONRF2 ZBTB32 USP2 USP38 TRIM13 USP35 USP13 MARCHF8 TNFAIP3 TRIM43 RCBTB1 FBXO27 PEX2 UBA3 KBTBD3 MIB2 ADRM1 GMCL1 ZBTB44 NEDD4 UBE2T ZBTB4 ASB4 HERC4 KLHL1 UBE2Q2 RNF186 TRIM59 RNF24 ASB8 FBXO3 MKRN3 FBXO38 MIB1 HERC2 UBE2D1 CYLD RABGEF1 TRIM62 BRCC3 FBXO42 PSMD4 UBE2U BFAR UBE2D2 DCST1 KCTD7 KLHL23 RFPL3 MARCHF2 KCTD6 RNF138 PSMC5 KCTD4 KCTD21 USP18 ASB5 KCTD3 OTUD4 FBXO40 TRIP12 KCNB1 FBXO9 PCGF5 KLHL32 KCNA6 ZRANB1 USP42 DTX4 DZIP3 TRAF2 PSMC2 KLHL27 UBE3C ASB14 SH3RF1 TRIM77 SOCS4 ZFPL1 PSMD14 PSMD11 KCNC4 TRIM2 TRIM5 KCNS3 UBE2E1 SPSB2 SOCS5 PSMD7 FBH1 VPS11 HERC5 KLHL26 ZBTB7B USP22 PSMD9 JOSD1 NACC1 ASB7 KBTBD2 USP7 PHRF1 RNF151 UBA2 TRIM22 FBXO24 UBE2G1 NEURL3 ARIH1 KCNA3 RBX1 VPS8 USP19 TRIM3 SPOPL RHOBTB1 RNF180 ATG3 KCNA1 PSMD3 HECW2 TRIM54 UBE2K ZBTB2 PSMB3 ATXN3 FBXW11 ZBTB35 FBXO4 USP31 KBTBD8 RNF183 KCNC3 TRIM4 IBTK ZFAND6 BCL6 CBLL2 KBTBD6 UCHL3 PSMB1 MYNN OTUD6A TRIM48 ZBTB3 KBTBD11 RNFT1 USP40 UBE2C RFPL4A ZBTB20 ZNRF4 USP12 RNF217 ZBTB26 FBXL15 RNF157 HECW1 BAP1 KCTD15 UBE2Z OSTM1 KCNA5 ASB13 USP50 RNF13 ZBTB7C TULP4 UBR3 RNF215 USP28 KCNG1 USPL1 RNF167 RAB40B FBXW5 USP1 KCNA4 RNF125 RNF213 EIF3H UBE2O
Column: Table1.DOCX-0-Table_S1_ubiquitin_proteasome_system_genes_1
Caption: Click here for additional data file

Genes (8): FBXO9 PSMD2 ARIH2 TRIM28 KRT8 RNF180 MYLIP UBE2V2
Column: fgene-13-893511.nxml--Symbol
Caption: × 0.006608 + RNF180 × (−0.123541) + TRIM28 × 0.004102 + UBE2V2 × 0.031981 (**Table 2**)  The prognostic ubiquitin-proteasome system-related genes identified by using LASSO COX regressionARIH2FBXO9KRT8MYLIPPSMD2RNF180TRIM28UBE2V2

Paper: PMC9194557
